Paper: PMC5471431
Source: Rummagene, which extracts columns of genes from supplementary tables. Genes are given as human symbols even where the study used another organism, and not in the table's order.

Column: PHY2-5-e13269.nxml--EAA
Caption: postexercise following only the +EAA treatment to capture the effects of EAA ingestion (Table **4**)  mRNA Expression in vastus lateralis before and after amino acid (EAA) ingestion 1 h postingestion (2 h postexercise) in older menCDK2CCND1CDK6MEF2CPAX7MDM2NPM1RB1MyoDMyoGmib2
Genes (8): CCND1, CDK2, CDK6, MDM2, MEF2C, NPM1, PAX7, RB1

Column: PHY2-5-e13269-s001.xlsx-Sheet1-Unnamed_0
Caption: MyoD, MyoG, mib2, MEF2C, CDK6, CCND1, RB1, NPM1, and MDM2 are highlighted in Table **S1**  Table S1. Primer sequences and Assay ID used for real‐time PCR  Click here for additional data file
Genes (9): B2M, CCND1, CDK2, CDK6, MDM2, MEF2C, NPM1, PAX7, RB1
